Paper: PMC13779987 (part 2 of 2)
Gene lists read by software from the paper's tables and supplementary files (Rummagene). Names were converted to human gene symbols, whatever the organism studied; row order is not kept.

Column: 13148_2026_2232_MOESM9_ESM.xlsx-Sheet1-gene
Genes (910): AARS2, AASS, ABAT, ABCB8, ABCD2, ABCD3, ABHD10, ABHD11, ACAA1, ACAA2, ACACB, ACAD10, ACAD11, ACAD8, ACAD9, ACADM, ACADS, ACADSB, ACADVL, ACAT1, ACCS, ACLY, ACOT11, ACOT13, ACOT2, ACOT7, ACP6, ACSF2, ACSF3, ACSL1, ACSL6, ACSM1, ACSM3, ACSS1, ACSS3, ADCK1, ADCK2, ADCK5, ADCY10, ADHFE1, AFG1L, AFG3L2, AGK, AGMAT, AGPAT4, AGPAT5, AHCYL1, AIFM2, AIFM3, AK2, AK3, AK4, AKAP1, AKAP10, AKR7A2, ALAS1, ALDH18A1, ALDH1B1, ALDH2, ALDH3A2, ALDH4A1, ALDH5A1, ALDH6A1, ALDH7A1, ALDH9A1, ALKBH1, ALKBH7, AMACR, AMT, ANGEL2, ANTKMT, APEX1, ARF5, ARL2, ARMC10, ASPNAT, ATAD1, ATAD3A, ATAD3B, ATP23, ATP5F1A, ATP5F1C, ATP5F1D, ATP5F1E, ATP5IF1, ATP5MC1, ATP5MC2, ATP5MC3, ATP5MF, ATP5MG, ATP5PD, ATP5PO, ATPAF1, ATPAF2, ATPSCKMT, AUH, BAD, BAK1, BAX, BBC3, BCAT2, BCKDHA, BCKDHB, BCKDK, BCL2, BCL2A1, BCL2L1, BCL2L11, BCL2L13, BCL2L2, BCO2, BCS1L, BDH1, BID, BIK, BLOC1S1, BNIP3, BNIP3L, BOK, BOLA1, BOLA3, BPHL, C15orf61, C1QBP, C2orf69, C5orf63, C6orf136, C8orf82, CARS2, CASP3, CASP8, CASP9, CAT, CBR3, CBR4, CCDC127, CCDC90B, CDK5RAP1, CEP89, CHCHD10, CHCHD2, CHCHD3, CHCHD4, CHCHD5, CHCHD6, CHCHD7, CHDH, CHPT1, CISD1, CKMT2, CLPB, CLPP, CLPX, CLYBL, CMC1, CMC2, CMPK2, COA1, COA4, COA5, COA6, COA7, COASY, COMT, COMTD1, COQ10A, COQ10B, COQ2, COQ3, COQ4, COQ5, COQ6, COQ7, COQ8A, COQ8B, COQ9, COX10, COX11, COX14, COX15, COX16, COX17, COX18, COX19, COX20, COX4I1, COX5A, COX6B1, COX6B2, COX6C, COX7A2L, COX8A, COXFA4L3, CPOX, CPT1A, CPT1B, CPT1C, CPT2, CRAT, CRLS1, CROT, CRY1, CRYZ, CSKMT, CYB5B, CYB5R3, CYC1, CYCS, CYP11A1, CYP24A1, CYP27A1, D2HGDH, DAP3, DARS2, DBI, DBT, DCAKD, DCXR, DDX28, DECR1, DELE1, DGLUCY, DGUOK, DHODH, DHRS1, DHRS4, DHRS7B, DHTKD1, DIABLO, DLAT, DLD, DLST, DMAC1, DMAC2, DMAC2L, DMPK, DNA2, DNAJA3, DNAJC15, DNAJC30, DNAJC4, DNLZ, DNM1L, DTYMK, DUS2, DUT, EARS2, ECH1, ECHDC1, ECHDC2, ECHDC3, ECHS1, ECI1, ECI2, ECSIT, EFHD1, EHHADH, ELAC2, ENDOG, EPHX2, ERAL1, ETFA, ETFB, ETFBKMT, ETFDH, ETFRF1, ETHE1, EXD2, EXOG, FAHD1, FAM162A, FAM185A, FARS2, FASN, FASTK, FASTKD1, FASTKD2, FASTKD3, FASTKD4, FASTKD5, FBXL4, FDPS, FDX1, FDXR, FECH, FHIT, FIS1, FMC1, FOXRED1, FPGS, FTH1, FXN, GARS1, GATB, GATC, GATM, GCAT, GCDH, GDAP1, GFER, GFM1, GFM2, GHITM, GLDC, GLOD4, GLRX2, GLRX5, GLS, GLS2, GLUD1, GLYCTK, GOLPH3, GOT2, GPAM, GPAT2, GPD2, GPT2, GPX1, GPX4, GRHPR, GRPEL1, GRPEL2, GRSF1, GSR, GSTK1, GSTZ1, GTPBP10, GTPBP3, GUF1, GUK1, HADH, HADHA, HADHB, HAGH, HARS2, HDHD3, HDHD5, HEBP1, HEMK1, HIBADH, HIBCH, HIGD1A, HIGD2A, HINT1, HMGCL, HSCB, HSD17B4, HSD17B8, HSDL1, HSDL2, HSPE1, HTATIP2, HTRA2, IARS2, IBA57, IDE, IDH2, IDH3A, IDH3B, IDI1, IFI27, IMMP2L, IMMT, ISCA1, ISCA2, ISCU, ISOC2, IVD, KARS1, KMO, KYAT3, L2HGDH, LACTB, LACTB2, LAP3, LARS2, LDHB, LDHD, LETM2, LETMD1, LIAS, LIG3, LIPT1, LIPT2, LONP1, LRPPRC, LYPLA1, LYPLAL1, LYRM1, LYRM2, LYRM4, LYRM7, LYRM9, MAIP1, MALSU1, MARCHF5, MARS2, MAVS, MCAT, MCCC1, MCCC2, MCEE, MCL1, MCRIP2, MCUB, MDH2, ME2, ME3, MECR, METAP1D, METTL15, METTL17, METTL4, METTL5, METTL8, MFF, MFN1, MFN2, MGME1, MGST1, MGST3, MICOS10, MICOS13, MICU1, MICU2, MICU3, MIEF1, MIEF2, MIGA2, MIMS1, MIMS2, MIPEP, MISO1, MLYCD, MMAA, MMAB, MMADHC, MMUT, MOCS1, MPC1, MPC2, MPST, MPV17L, MPV17L2, MRM2, MRM3, MRPL1, MRPL10, MRPL12, MRPL13, MRPL14, MRPL15, MRPL16, MRPL17, MRPL18, MRPL19, MRPL2, MRPL20, MRPL21, MRPL22, MRPL23, MRPL24, MRPL27, MRPL28, MRPL32, MRPL33, MRPL34, MRPL35, MRPL36, MRPL37, MRPL38, MRPL39, MRPL4, MRPL40, MRPL41, MRPL42, MRPL43, MRPL44, MRPL47, MRPL48, MRPL49, MRPL50, MRPL51, MRPL52, MRPL53, MRPL54, MRPL55, MRPL58, MRPL9, MRPS10, MRPS11, MRPS12, MRPS14, MRPS15, MRPS16, MRPS17, MRPS18A, MRPS18C, MRPS22, MRPS23, MRPS24, MRPS25, MRPS26, MRPS30, MRPS31, MRPS33, MRPS34, MRPS35, MRPS6, MRPS7, MRPS9, MRS2, MSRA, MSRB2, MSRB3, MTARC1, MTARC2, MTCH1, MTCH2, MTERF2, MTERF3, MTERF4, MTFMT, MTFP1, MTFR1, MTFR1L, MTG1, MTG2, MTHFD1L, MTHFD2, MTHFD2L, MTHFS, MTIF2, MTIF3, MTO1, MTPAP, MTRES1, MTRF1, MTRF1L, MTRFR, MTX1, MTX2, MTX3, MUL1, MUTYH, NADK2, NAGS, NARS2, NAXD, NAXE, NBR1, NDUFA10, NDUFA11, NDUFA12, NDUFA13, NDUFA2, NDUFA3, NDUFA5, NDUFA6, NDUFA7, NDUFA8, NDUFA9, NDUFAB1, NDUFAF1, NDUFAF2, NDUFAF3, NDUFAF4, NDUFAF5, NDUFAF6, NDUFAF7, NDUFAF8, NDUFB1, NDUFB10, NDUFB2, NDUFB5, NDUFB6, NDUFB7, NDUFB8, NDUFB9, NDUFC1, NDUFC2, NDUFS1, NDUFS2, NDUFS4, NDUFS5, NDUFS6, NDUFS7, NDUFS8, NDUFV2, NDUFV3, NEU4, NFU1, NGRN, NIF3L1, NIPSNAP1, NIPSNAP2, NIPSNAP3A, NIPSNAP3B, NIT1, NIT2, NLN, NLRX1, NME3, NME4, NME6, NMNAT3, NNT, NOA1, NOCT, NRDC, NSUN2, NSUN3, NSUN4, NT5DC2, NT5DC3, NT5M, NTHL1, NUBPL, NUDT13, NUDT19, NUDT2, NUDT5, NUDT6, NUDT8, NUDT9, OAT, OCIAD1, OCIAD2, OGDH, OGG1, OMA1, OPA1, OSBPL1A, OXA1L, OXCT1, OXCT2, OXLD1, OXNAD1, OXR1, OXSM, PAICS, PAM16, PANK2, PARK7, PARL, PARS2, PCBD2, PCCA, PCCB, PCK2, PDE12, PDE2A, PDF, PDHB, PDHX, PDK1, PDK2, PDK4, PDP1, PDPR, PDSS1, PDSS2, PET100, PGAM5, PGS1, PHYH, PICK1, PIF1, PIGBOS1, PINK1, PISD, PITRM1, PLD6, PLGRKT, PLPBP, PLSCR3, PMAIP1, PMPCA, PMPCB, PNKD, PNPLA8, PNPO, PNPT1, POLB, POLDIP2, POLG, POLG2, POLRMT, PPA2, PPIF, PPM1K, PPOX, PPTC7, PRDX2, PRDX3, PRDX5, PRDX6, PRELID1, PRELID3A, PREPL, PRIMPOL, PRSS35, PRXL2A, PTCD1, PTCD2, PTGES2, PTGR3, PTPMT1, PTRH2, PUS1, PUSL1, PXMP4, PYCR2, QDPR, QRSL1, RAB24, RAB5IF, RARS2, RBFA, RDH13, RDH14, REXO2, RFK, RHOT1, RHOT2, RIDA, RMDN1, RMDN3, RMND1, RNASEH1, RPIA, RPUSD3, RPUSD4, RSAD1, RTL10, RTN4IP1, SAMM50, SARDH, SARS2, SCO1, SCO2, SCP2, SDHA, SDHAF1, SDHAF2, SDHAF3, SDHB, SDHC, SDR39U1, SDSL, SELENOO, SEPTIN4, SERAC1, SERHL2, SETD9, SFXN1, SFXN2, SFXN3, SFXN4, SFXN5, SHMT2, SIRT3, SIRT4, SIRT5, SLC25A1, SLC25A10, SLC25A11, SLC25A12, SLC25A13, SLC25A15, SLC25A16, SLC25A19, SLC25A21, SLC25A22, SLC25A23, SLC25A24, SLC25A25, SLC25A26, SLC25A27, SLC25A28, SLC25A29, SLC25A3, SLC25A30, SLC25A32, SLC25A34, SLC25A35, SLC25A36, SLC25A37, SLC25A38, SLC25A39, SLC25A4, SLC25A40, SLC25A41, SLC25A42, SLC25A44, SLC25A45, SLC25A46, SLC25A51, SLC30A9, SLC8B1, SMDT1, SMIM20, SMIM8, SNAP29, SND1, SOD1, SPATA20, SPG7, SPHK2, SPIRE1, SPRYD4, SPTLC2, SQOR, STARD7, STOM, STOML2, STX17, STYXL1, SUCLA2, SUCLG1, SUCLG2, SUGCT, SUOX, SUPV3L1, SURF1, SYNJ2BP, TAMM41, TARS2, TCAIM, TDRKH, TEFM, TFAM, TFB1M, TFB2M, THEM4, THEM5, THG1L, THNSL1, TIMCC, TIMM10, TIMM10B, TIMM13, TIMM17A, TIMM21, TIMM22, TIMM29, TIMM44, TIMM50, TIMM9, TIMMDC1, TK2, TMEM126B, TMEM143, TMEM14C, TMEM177, TMEM186, TMEM205, TMEM65, TMEM70, TOMM20, TOMM22, TOMM34, TOMM40L, TOMM5, TOMM6, TOMM7, TOMM70, TOP1MT, TOP3A, TRAP1, TRIAP1, TRIT1, TRMT10C, TRMT5, TRMT61B, TRMU, TRNT1, TSFM, TSPO, TST, TSTD1, TTC19, TUFM, TWNK, TXN2, TXNRD1, TXNRD2, UCP2, UCP3, UNG, UQCC1, UQCC2, UQCC3, UQCR10, UQCRB, UQCRC1, UQCRC2, UQCRH, UQCRQ, USP30, VARS2, VDAC1, VDAC2, VWA8, WARS2, XPNPEP3, YARS2, YBEY, YME1L1, YRDC

Column: 13148_2026_2232_MOESM10_ESM.xlsx-Sheet1-gene
Genes (933): AARS2, AASS, ABAT, ABCB8, ABCD2, ABCD3, ABHD10, ABHD11, ACAA1, ACAA2, ACACA, ACACB, ACAD10, ACAD11, ACAD8, ACAD9, ACADM, ACADS, ACADSB, ACADVL, ACAT1, ACCS, ACLY, ACO2, ACOT11, ACOT13, ACOT2, ACOT7, ACP6, ACSF2, ACSF3, ACSL1, ACSL6, ACSM1, ACSM3, ACSS1, ACSS3, ADCK1, ADCK2, ADCK5, ADCY10, ADHFE1, AFG3L2, AGK, AGMAT, AGPAT4, AGPAT5, AHCYL1, AIFM2, AIFM3, AK2, AK3, AK4, AKAP1, AKAP10, AKR7A2, ALAS1, ALDH18A1, ALDH1B1, ALDH2, ALDH3A2, ALDH4A1, ALDH5A1, ALDH6A1, ALDH7A1, ALDH9A1, ALKBH1, ALKBH7, AMACR, AMT, ANGEL2, ANTKMT, APEX1, ARF5, ARL2, ARMC10, ASPNAT, ATAD1, ATAD3A, ATAD3B, ATP23, ATP5F1A, ATP5F1C, ATP5F1D, ATP5IF1, ATP5MC1, ATP5MC2, ATP5MC3, ATP5MF, ATP5PD, ATP5PO, ATPAF1, ATPAF2, ATPSCKMT, AUH, BAD, BAK1, BAX, BBC3, BCAT2, BCKDHA, BCKDHB, BCKDK, BCL2, BCL2A1, BCL2L1, BCL2L11, BCL2L13, BCL2L2, BCO2, BCS1L, BDH1, BID, BIK, BLOC1S1, BNIP3, BNIP3L, BOK, BOLA1, BOLA3, BPHL, C15orf61, C1QBP, C2orf69, C5orf63, C6orf136, C8orf82, CARS2, CASP3, CASP8, CASP9, CAT, CBR3, CBR4, CCDC127, CCDC90B, CDK5RAP1, CEP89, CHCHD10, CHCHD2, CHCHD3, CHCHD4, CHCHD5, CHCHD6, CHCHD7, CHDH, CHPT1, CISD1, CKMT2, CLPB, CLPP, CLPX, CLYBL, CMC1, CMC2, CMPK2, COA1, COA4, COA5, COA6, COA8, COASY, COMT, COMTD1, COQ10A, COQ10B, COQ2, COQ3, COQ4, COQ5, COQ6, COQ7, COQ8A, COQ8B, COQ9, COX10, COX11, COX14, COX15, COX16, COX17, COX18, COX19, COX20, COX4I1, COX5A, COX6A1, COX6B1, COX6B2, COX6C, COX7A2, COX7A2L, COX8A, COXFA4, CPOX, CPT1A, CPT1B, CPT1C, CPT2, CRAT, CRLS1, CROT, CRY1, CRYZ, CSKMT, CYB5B, CYB5R3, CYC1, CYP11A1, CYP24A1, CYP27A1, D2HGDH, DAP3, DARS2, DBI, DBT, DCAKD, DCXR, DDX28, DECR1, DELE1, DGLUCY, DGUOK, DHODH, DHRS1, DHRS4, DHRS7B, DHTKD1, DIABLO, DLAT, DLD, DLST, DMAC1, DMAC2, DMAC2L, DMPK, DNA2, DNAJA3, DNAJC15, DNAJC30, DNAJC4, DNLZ, DNM1L, DTYMK, DUS2, DUT, EARS2, ECH1, ECHDC1, ECHDC2, ECHDC3, ECHS1, ECI1, ECI2, ECSIT, EFHD1, EHHADH, ELAC2, ENDOG, EPHX2, ERAL1, ETFA, ETFB, ETFBKMT, ETFDH, ETFRF1, ETHE1, EXD2, EXOG, FAHD1, FAHD2A, FAM162A, FAM185A, FARS2, FASN, FASTK, FASTKD1, FASTKD2, FASTKD3, FASTKD4, FASTKD5, FBXL4, FDPS, FDX1, FDXR, FECH, FH, FHIT, FIS1, FOXRED1, FPGS, FTH1, FXN, GADD45GIP1, GATB, GATC, GATM, GCAT, GCDH, GCSH, GDAP1, GFER, GFM1, GFM2, GHITM, GLDC, GLOD4, GLRX2, GLRX5, GLS, GLS2, GLUD1, GLYCTK, GOLPH3, GOT2, GPAM, GPAT2, GPD2, GPT2, GPX1, GPX4, GRHPR, GRPEL1, GRPEL2, GRSF1, GSR, GSTK1, GSTZ1, GTPBP10, GTPBP3, GUF1, GUK1, HADH, HADHA, HADHB, HAGH, HAO2, HARS2, HDHD3, HDHD5, HEBP1, HEMK1, HIBADH, HIBCH, HIGD1A, HIGD2A, HINT1, HINT3, HMGCL, HSCB, HSD17B4, HSD17B8, HSDL1, HSDL2, HSPA9, HSPE1, HTATIP2, HTRA2, IARS2, IBA57, IDH2, IDH3A, IDH3B, IDI1, IFI27, IMMP2L, IMMT, ISCA1, ISCA2, ISCU, ISOC2, IVD, KARS1, KGD4, KMO, KYAT3, L2HGDH, LACTB, LACTB2, LAP3, LARS2, LDHB, LDHD, LETM1, LETM2, LETMD1, LIAS, LIG3, LIPT1, LONP1, LRPPRC, LYPLA1, LYPLAL1, LYRM1, LYRM2, LYRM4, LYRM7, LYRM9, MAIP1, MALSU1, MARS2, MAVS, MCAT, MCCC1, MCCC2, MCEE, MCL1, MCRIP2, MCUR1, MDH2, ME2, ME3, MECR, METAP1D, METTL15, METTL17, METTL4, METTL5, METTL8, MFF, MFN1, MFN2, MGME1, MGST1, MGST3, MICOS10, MICU1, MICU2, MICU3, MIEF2, MIGA2, MIMS1, MIMS2, MIPEP, MISO1, MLYCD, MMAA, MMAB, MMADHC, MMUT, MOCS1, MPC1, MPC2, MPST, MPV17L, MPV17L2, MRM1, MRM2, MRPL1, MRPL10, MRPL11, MRPL12, MRPL13, MRPL14, MRPL15, MRPL16, MRPL17, MRPL18, MRPL19, MRPL2, MRPL20, MRPL21, MRPL22, MRPL23, MRPL24, MRPL27, MRPL28, MRPL30, MRPL32, MRPL33, MRPL34, MRPL35, MRPL36, MRPL37, MRPL38, MRPL39, MRPL4, MRPL40, MRPL41, MRPL42, MRPL43, MRPL44, MRPL45, MRPL47, MRPL48, MRPL49, MRPL50, MRPL51, MRPL52, MRPL53, MRPL54, MRPL55, MRPL58, MRPL9, MRPS10, MRPS11, MRPS12, MRPS14, MRPS15, MRPS16, MRPS17, MRPS18A, MRPS18C, MRPS21, MRPS22, MRPS23, MRPS24, MRPS25, MRPS26, MRPS27, MRPS30, MRPS31, MRPS33, MRPS34, MRPS35, MRPS5, MRPS6, MRPS7, MRPS9, MRRF, MRS2, MSRA, MSRB2, MSRB3, MTARC1, MTARC2, MTCH1, MTCH2, MTERF1, MTERF2, MTERF3, MTERF4, MTFMT, MTFP1, MTFR1, MTFR1L, MTG1, MTG2, MTHFD1L, MTHFD2, MTHFD2L, MTHFS, MTIF2, MTIF3, MTO1, MTPAP, MTRF1, MTRF1L, MTRFR, MTX1, MTX2, MTX3, MUL1, MUTYH, MYO19, NADK2, NAGS, NARS2, NAXD, NAXE, NBR1, NDUFA10, NDUFA11, NDUFA12, NDUFA13, NDUFA2, NDUFA3, NDUFA5, NDUFA6, NDUFA7, NDUFA8, NDUFA9, NDUFAB1, NDUFAF1, NDUFAF2, NDUFAF3, NDUFAF4, NDUFAF5, NDUFAF6, NDUFAF7, NDUFAF8, NDUFB1, NDUFB10, NDUFB2, NDUFB3, NDUFB5, NDUFB6, NDUFB7, NDUFB8, NDUFB9, NDUFC1, NDUFC2, NDUFS1, NDUFS2, NDUFS4, NDUFS5, NDUFS6, NDUFS8, NDUFV1, NDUFV2, NDUFV3, NEU4, NFU1, NGRN, NIF3L1, NIPSNAP1, NIPSNAP2, NIPSNAP3A, NIPSNAP3B, NIT1, NIT2, NLN, NLRX1, NME3, NME4, NME6, NMNAT3, NNT, NOA1, NOCT, NRDC, NSUN2, NSUN3, NSUN4, NT5DC2, NT5DC3, NT5M, NTHL1, NUBPL, NUDT13, NUDT19, NUDT2, NUDT5, NUDT6, NUDT8, NUDT9, OAT, OCIAD1, OCIAD2, OGDH, OGG1, OMA1, OPA1, OSBPL1A, OXA1L, OXCT1, OXCT2, OXLD1, OXNAD1, OXR1, OXSM, PAICS, PAM16, PANK2, PARK7, PARL, PARS2, PCBD2, PCCA, PCCB, PCK2, PDE12, PDE2A, PDF, PDHB, PDHX, PDK1, PDK2, PDK4, PDP1, PDPR, PDSS1, PDSS2, PET100, PGAM5, PGS1, PHB1, PHB2, PHYH, PICK1, PIF1, PIGBOS1, PINK1, PISD, PITRM1, PLD6, PLGRKT, PLPBP, PLSCR3, PMAIP1, PMPCB, PNKD, PNPLA8, PNPO, PNPT1, POLB, POLDIP2, POLG, POLG2, POLRMT, PPA2, PPIF, PPM1K, PPOX, PPTC7, PRDX2, PRDX3, PRDX5, PRDX6, PRELID1, PRELID3A, PRELID3B, PREPL, PRORP, PRSS35, PRXL2A, PTCD1, PTCD2, PTCD3, PTGES2, PTGR3, PTPMT1, PTRH2, PUS1, PUSL1, PXMP2, PXMP4, PYCR1, PYCR2, QDPR, QRSL1, RAB24, RARS2, RBFA, RCC1L, RDH13, RDH14, RECQL4, REXO2, RFK, RHOT1, RHOT2, RIDA, RMDN1, RMDN3, RMND1, RNASEH1, RPIA, RPUSD3, RPUSD4, RSAD1, RTL10, RTN4IP1, SAMM50, SARDH, SARS2, SCO1, SCO2, SCP2, SDHA, SDHAF1, SDHAF2, SDHAF3, SDHAF4, SDHB, SDHC, SDHD, SDR39U1, SDSL, SELENOO, SEPTIN4, SERAC1, SERHL2, SETD9, SFXN1, SFXN2, SFXN3, SFXN4, SFXN5, SHMT2, SIRT3, SIRT4, SIRT5, SLC25A1, SLC25A10, SLC25A11, SLC25A12, SLC25A13, SLC25A15, SLC25A16, SLC25A18, SLC25A19, SLC25A21, SLC25A22, SLC25A23, SLC25A24, SLC25A25, SLC25A26, SLC25A27, SLC25A28, SLC25A29, SLC25A3, SLC25A30, SLC25A32, SLC25A34, SLC25A35, SLC25A36, SLC25A37, SLC25A38, SLC25A39, SLC25A4, SLC25A40, SLC25A41, SLC25A42, SLC25A44, SLC25A45, SLC25A46, SLC25A51, SLC30A9, SLC8B1, SLIRP, SMDT1, SMIM20, SMIM8, SNAP29, SND1, SOD1, SOD2, SPATA20, SPG7, SPHK2, SPIRE1, SPR, SPRYD4, SPTLC2, SQOR, STARD7, STOM, STOML2, STX17, STYXL1, SUCLA2, SUCLG1, SUCLG2, SUOX, SUPV3L1, SURF1, SYNJ2BP, TACO1, TAMM41, TARS2, TCAIM, TDRKH, TEFM, TFAM, TFB1M, TFB2M, THEM4, THEM5, THG1L, THNSL1, TIMCC, TIMM10, TIMM10B, TIMM13, TIMM17A, TIMM21, TIMM22, TIMM29, TIMM44, TIMM50, TIMM9, TIMMDC1, TK2, TMEM126B, TMEM143, TMEM14C, TMEM177, TMEM186, TMEM205, TMEM65, TMEM70, TOMM20, TOMM22, TOMM34, TOMM40L, TOMM5, TOMM6, TOMM7, TOMM70, TOP1MT, TOP3A, TRAP1, TRIAP1, TRIT1, TRMT10C, TRMT5, TRMT61B, TRMU, TRNT1, TSFM, TSPO, TST, TSTD1, TTC19, TUFM, TXN2, TXNRD1, TXNRD2, UCP2, UCP3, UNG, UQCC1, UQCC2, UQCR10, UQCRB, UQCRC1, UQCRC2, UQCRH, UQCRQ, USP30, VARS2, VDAC1, VDAC2, VDAC3, VPS13D, VWA8, WARS2, XPNPEP3, YARS2, YBEY, YME1L1, YRDC

Column: 13148_2026_2232_MOESM11_ESM.xlsx-sheet1-gene; 13148_2026_2232_MOESM12_ESM.xlsx-Sheet1-gene
Genes (218): ACAA1, ACAD8, ACADL, ACADM, ACADS, ACADSB, ACAT1, ACLY, ACOT13, ACP6, AGXT, AIFM1, AK4, AKR1B10, AKR7A2, ALDH2, ALDH5A1, ALDH6A1, ARF5, ARG2, ARL2, ATAD1, BCAT2, BCL2A1, BCL2L1, BCL2L10, BCL2L11, BCL2L2, BID, BNIP3, BOLA1, BPHL, C1QBP, C5orf63, CA5A, CA5B, CASP3, CASP8, CAT, CBR3, CCDC51, CCDC90B, CHCHD10, CHCHD6, CISD1, CKMT1A, CKMT2, COA3, COMT, COQ7, COX4I2, COX6A2, COX6C, COX7A1, COX7A2L, CPOX, CPT1B, CRAT, CROT, CRYZ, CYCS, DARS2, DBI, DCXR, DECR1, DIABLO, DNAJC11, DNAJC30, DNAJC4, DTYMK, DUS2, ECH1, ECHDC3, ECHS1, ECI2, EFHD1, EPHX2, ETFA, ETHE1, FABP1, FAHD1, FARS2, FASN, FBXL4, FH, FHIT, FIS1, FOXRED1, FTMT, FXN, GADD45GIP1, GATM, GCSH, GLRX2, GLRX5, GLYAT, GRHPR, GSR, GSTZ1, GUK1, HAGH, HDHD3, HEBP1, HIBCH, HINT2, HMGCS2, HOGA1, HSCB, HSD17B8, HSDL2, HTATIP2, IDE, IDI1, IMMT, IVD, LACTB2, LAP3, LDHB, LONP1, LYPLAL1, MACROD1, MCEE, MCL1, MIMS1, MMAB, MMUT, MPST, MRPL21, MRPL33, MRPL34, MRPL52, MRPL55, MRRF, MSRB2, MTFR1, MTHFD2, MTHFS, MTIF3, MTPAP, MTRF1L, MTX2, MUL1, NAGS, NBR1, NDUFB11, NDUFB4, NDUFB8, NDUFS4, NFU1, NGRN, NIT1, NIT2, NME3, NME4, NT5DC3, NT5M, NUDT2, NUDT9, OCIAD1, OTC, OXSM, PARK7, PCBD2, PDE2A, PDHX, PDK1, PET117, PLSCR3, PNPO, PPA2, PRDX2, PRDX4, PRDX5, PRDX6, PRSS35, PTGES2, PTGR3, PTRH2, PYCR1, PYCR2, QDPR, REXO2, RFK, RIDA, RMDN1, RMDN3, RPIA, RTN4IP1, SARS2, SCO1, SDSL, SERAC1, SFXN5, SIRT3, SIRT5, SNAP29, SOD2, SPATA20, SPHK2, SPR, SPTLC2, STAR, STOM, STOML2, SUOX, SURF1, SYNJ2BP, TDRKH, THG1L, TIMM10, TIMM8A, TK2, TMEM70, TOMM20L, TRIAP1, TST, TSTD1, UQCRB

Column: 13148_2026_2232_MOESM13_ESM.xlsx-Sheet1-Gene
Genes (150): ABHD10, ACAA1, ACADM, ACADSB, ACADVL, ACAT1, ACOT13, ACP6, ACSF2, AGXT, AKR7A2, ALDH2, ALDH5A1, ALDH6A1, ARG2, BCAT2, BCL2, BID, BNIP3L, BOLA1, BOLA3, BPHL, C2orf69, CA5A, CASP3, CASP8, CASP9, CAT, CBR3, CHCHD6, CKMT1A, CKMT2, CMC1, COMT, COQ7, CPOX, CRAT, CROT, CRYZ, DARS2, DBI, DCXR, DECR1, DNAJC30, DTYMK, DUT, ECH1, ECHDC3, ECHS1, ECI1, ECI2, EFHD1, EPHX2, ETFA, FABP1, FAHD1, FASN, FDX1, FH, FHIT, FIS1, FXN, GATM, GFER, GLRX2, GLRX5, GRHPR, GRPEL1, GSR, GSTZ1, GUK1, HADH, HAGH, HDHD3, HEBP1, HIBCH, HINT1, HMGCS2, HSDL2, HTATIP2, IDI1, IMMT, IVD, KYAT3, LACTB2, LAP3, LDHB, LONP1, LYPLAL1, MAVS, MCEE, MCL1, MECR, MMAB, MMUT, MPST, MTHFD2, MTHFS, MTIF3, MTRF1L, NAXE, NFU1, NIT1, NIT2, NME3, NME4, NT5DC3, NT5M, NUDT2, NUDT5, NUDT9, OXCT1, PAICS, PARK7, PCBD2, PDHX, PDK1, PLPBP, PPA2, PRDX2, PRDX3, PRDX5, PRDX6, PRXL2A, PTGES2, QDPR, REXO2, RFK, RIDA, RMDN1, RPIA, RTN4IP1, SARS2, SCO2, SCP2, SDHB, SDSL, SNAP29, SOD1, SOD2, SPATA20, SPHK2, SUOX, TDRKH, THG1L, TIMM10, TST, TSTD1, TXNRD1, UNG

Column: 13148_2026_2232_MOESM14_ESM.xlsx-Sheet1-gene
Genes (143): ABHD10, ACAA1, ACADM, ACADSB, ACADVL, ACAT1, ACOT13, ACP6, ACSF2, AGXT, AKR7A2, ALDH2, ALDH5A1, ALDH6A1, ARG2, BCAT2, BCL2, BID, BOLA1, BOLA3, BPHL, C2orf69, CA5A, CASP3, CASP8, CASP9, CAT, CBR3, CHCHD6, CKMT1A, CKMT2, CMC1, COMT, COQ7, CPOX, CRAT, CROT, CRYZ, DARS2, DBI, DCXR, DECR1, DNAJC30, DTYMK, DUT, ECHDC3, ECHS1, ECI2, EFHD1, EPHX2, ETFA, FABP1, FAHD1, FASN, FDX1, FH, FHIT, FIS1, FXN, GATM, GLRX2, GLRX5, GPX1, GRHPR, GRPEL1, GSR, GSTZ1, GUK1, HADH, HAGH, HDHD3, HEBP1, HIBCH, HINT1, HMGCS2, HSDL2, HTATIP2, IDI1, IMMT, IVD, LACTB2, LAP3, LDHB, LONP1, LYPLAL1, MAVS, MCEE, MCL1, MECR, MMAB, MMUT, MPST, MTHFD2, MTHFS, MTIF3, MTRF1L, NFU1, NIT1, NIT2, NME3, NME4, NT5DC3, NT5M, NUDT2, NUDT5, NUDT9, OTC, OXCT1, PAICS, PARK7, PCBD2, PDHX, PDK1, PLPBP, PPA2, PRDX2, PRDX3, PRDX5, PRDX6, PTGES2, QDPR, REXO2, RFK, RIDA, RMDN1, RPIA, RTN4IP1, SCO2, SDHB, SDSL, SNAP29, SOD1, SOD2, SPATA20, SPHK2, SUOX, TDRKH, THG1L, TIMM10, TST, TSTD1, TXNRD1, UNG
